Paper: PMC7577852
Gene lists read by software from the paper's tables and supplementary files (Rummagene). Names were converted to human gene symbols, whatever the organism studied; row order is not kept.

Column: 41380_2020_844_MOESM2_ESM.xlsx-Table_S4-Table_S4_List_of_marker_genes_used_for_cell_typing_in_scRNA-seq_of_the_cerebral_organoids
Caption: of embryoid body-like aggregates with quick reaggregation (SFEBq) method, as previously described [19] (Fig. **S1**)  Supplementary Tables
Genes (16): GRIA2 MAPT GAP43 NTM ZCCHC12 KIF5A POU2F2 DCX NSG2 SEZ6 ADCY1 NRXN1 STMN4 STMN2 CELF4 CNTNAP2

Column: 41380_2020_844_MOESM2_ESM.xlsx-Table_S4-Unnamed_1
Caption: of embryoid body-like aggregates with quick reaggregation (SFEBq) method, as previously described [19] (Fig. **S1**)  Supplementary Tables
Genes (17): NSG2 GAP43 CNTNAP2 SEZ6 ZCCHC12 MAPT ADCY1 STMN2 MYT1L GRIA2 KIF5A NTM STMN4 NRXN1 DCX POU2F2 CELF4

Column: 41380_2020_844_MOESM2_ESM.xlsx-Table_S4-Unnamed_2; 41380_2020_844_MOESM2_ESM.xlsx-Table_S4-Unnamed_3
Caption: of embryoid body-like aggregates with quick reaggregation (SFEBq) method, as previously described [19] (Fig. **S1**)  Supplementary Tables
Genes (13): NES SLC1A3 CENPK ZFP36L1 HES5 GLI3 VIM PCNA SFRP2 MCM3 MCM4 GINS2 SOX2

Column: 41380_2020_844_MOESM2_ESM.xlsx-Table_S4-Unnamed_4
Caption: of embryoid body-like aggregates with quick reaggregation (SFEBq) method, as previously described [19] (Fig. **S1**)  Supplementary Tables
Genes (17): DLGAP5 CENPF NUSAP1 PLK1 CDK1 PRC1 FOXM1 ASPM CCNB2 NUF2 CDCA5 TPX2 TOP2A UBE2C CDCA3 HMGB2 MKI67

Column: 41380_2020_844_MOESM2_ESM.xlsx-Table_S4-Unnamed_5
Caption: of embryoid body-like aggregates with quick reaggregation (SFEBq) method, as previously described [19] (Fig. **S1**)  Supplementary Tables
Genes (18): TOP2A CCNB2 TPX2 CENPF FOXM1 CDK1 NUF2 PLK1 DLGAP5 UBE2C ASPM PRC1 MKI67 CDCA3 NUSAP1 HMGB2 CDCA5 PBK

Column: 41380_2020_844_MOESM2_ESM.xlsx-Table_S4-Unnamed_6; 41380_2020_844_MOESM2_ESM.xlsx-Table_S4-Unnamed_7
Caption: of embryoid body-like aggregates with quick reaggregation (SFEBq) method, as previously described [19] (Fig. **S1**)  Supplementary Tables
Genes (13): PLS3 DCN PDGFRA RSPO3 SOX10 ANXA2 LUM SULF1 TTR COL1A2 ERBB3 LAMB1 SLIT2

Column: 41380_2020_844_MOESM2_ESM.xlsx-Table_S4-Unnamed_9; 41380_2020_844_MOESM2_ESM.xlsx-Table_S4-Unnamed_10
Caption: of embryoid body-like aggregates with quick reaggregation (SFEBq) method, as previously described [19] (Fig. **S1**)  Supplementary Tables
Genes (9): NEUROD2 SCG2 TBR1 MEF2C SLC17A7 LHX2 CACNA2D1 NEUROD6 NRN1

Column: 41380_2020_844_MOESM2_ESM.xlsx-Table_S4-Unnamed_11; 41380_2020_844_MOESM2_ESM.xlsx-Table_S4-Unnamed_12
Caption: of embryoid body-like aggregates with quick reaggregation (SFEBq) method, as previously described [19] (Fig. **S1**)  Supplementary Tables
Genes (12): DLX6 GAD1 GAD2 ASIC4 DLX5 SIX3 SOX14 DLX1 SLC32A1 ISL1 DLX2 TAC3

Column: 41380_2020_844_MOESM2_ESM.xlsx-Table_S4-Unnamed_15; 41380_2020_844_MOESM2_ESM.xlsx-Table_S4-Unnamed_16
Caption: of embryoid body-like aggregates with quick reaggregation (SFEBq) method, as previously described [19] (Fig. **S1**)  Supplementary Tables
Genes (6): ID2 PROM1 DLL1 PAX6 ENPP2 PLP1

Column: 41380_2020_844_MOESM2_ESM.xlsx-Table_S4-Unnamed_17; 41380_2020_844_MOESM2_ESM.xlsx-Table_S4-Unnamed_18
Caption: of embryoid body-like aggregates with quick reaggregation (SFEBq) method, as previously described [19] (Fig. **S1**)  Supplementary Tables
Genes (9): OLIG1 ASCL1 ZIC1 MEIS2 BCL11B GLI1 OTX2 GSX2 OLIG2

Column: 41380_2020_844_MOESM2_ESM.xlsx-Table_S6-Unnamed_2
Caption: of embryoid body-like aggregates with quick reaggregation (SFEBq) method, as previously described [19] (Fig. **S1**)  Supplementary Tables
Genes (37): LRFN4 GNG2 GNB2 SLITRK1 GNG3 GABBR2 ADCY2 KCND2 GNAI1 KCND3 PTPRO DRD2 GABARAPL1 GNAI3 CLSTN3 GABRQ CALB1 GAP43 PRKACB GABRR3 CNTN5 CNR1 UBQLN1 IQSEC3 GABRA2 GNB5 ALDH9A1 GABRB3 GABRD GNB1 PRKACA SLC6A11 NRXN1 PRKCB GABRB2 CACNA2D1 SLC6A17
